Paper: PMC10577134
Source: Rummagene, which extracts columns of genes from supplementary tables. Genes are given as human symbols even where the study used another organism, and not in the table's order.

Column: 41392_2023_1639_MOESM1_ESM.docx-0-Gene
Caption: almost six-fold higher mRNA levels, with a P value lower than 0.001 (Supplementary Table **S1**)  Supplementary Materials for Epigenetic regulation of TP53 is involved in prostate cancer radioresistance and DNA damage response signaling
Genes (16): RAD18 CSNK2A2 LIG1 CDC25A ABL1 RBBP8 ERCC1 MSH2 MLH1 RAD1 SUMO1 TP53 PARP1 BBC3 MDC1 CRY1
